Paper: PMC5214859
Source: Rummagene, which extracts columns of genes from supplementary tables. Genes are given as human symbols even where the study used another organism, and not in the table's order.

Column: koni-05-12-1251539.nxml--Potential_target_genes
Caption: carcinoma (Table 1). Moreover, the application of specific biomarkers also has some potential value (**Table 2**)  Potential tumor-specific antigens for the application of CAR-T in gastrointestinal tumors and hepatic carcinomaB7H6ARP2/3Neuropilin-1DSC2AE1GUCY2CAXIN2HNKDCDH17CK7HPSECD24MUC4MUC16HBVAFP-L3SP17FAP
Genes (12): GUCY2C DSC2 CD24 MUC4 SLC4A1 FAP HPSE CDH17 MUC16 AXIN2 NCR3LG1 KRT7
